Paper: PMC10581690 (part 2 of 2)
Gene lists read by software from the paper's tables and supplementary files (Rummagene). Names were converted to human gene symbols, whatever the organism studied; row order is not kept.

Column: elife-89284-supp2.xlsx-TPM-Unnamed_14
Caption: Supplementary file 1 was clustered into eight groups (#1 to #8, Figure 4B and **Supplementary file 2**)  Clustering and expression values (TPM, transcripts per million) of the 3460 DEGs.Cluster membership of the 3460 DEGs with their expression data (TPM) according to the four genotypes (XY control, XY DMRT1−/−, XX DMRT1−/−, XX control)
Genes (2217): TRDN OSBPL3 AQP8 HS3ST3A1 ITGB1BP2 CHST15 PLB1 VSIG8 TMEM52 LIFR NCAN LGALS3BP SSTR1 ZFAND4 WNT5B SLC16A7 IL1RAPL2 SLCO5A1 MARCHF1 ITIH4 PGF BTK NEXMIF LIPH NEBL IL13RA2 AKAP6 C1QTNF5 NR1H4 PTPRT OCRL TMPRSS2 DDIT4L CYP21A2 TNIK ART3 FLNC RAPGEF4 MAEL GRAMD1C IRX1 SLC16A5 UCP2 HYDIN KLRG1 MYO3A MMP16 B3GNT5 INHBB TSC22D4 CELF3 NAGA TTLL7 DLG2 HMCN1 SH3GL3 SPAG4 SPEF2 ERBB4 RAP1GAP GLB1 PGLYRP2 PRKAR2B EVX1 SLC46A2 CALHM5 PTK2B EDAR KIF26B SPTSSB ASB12 SLC22A7 OASL XKR7 PDE5A HLA-DMA PROX1 MTMR8 SPX P2RX1 ASIC3 HMGCS1 GABRQ CYP51A1 RIMKLA SNX33 RELT C4orf54 FGD2 B3GNT6 PLPPR4 VIT UBAP1L CATSPER4 IGDCC3 C1R PRDM14 OLFML2B THSD7B ASB18 DEPP1 KIRREL3 ASPN NRXN1 PNP TMBIM1 PDGFA GREM2 MDFIC MAML2 NDRG2 IDH1 KIRREL2 CDH2 RHOBTB1 CLSTN3 UNC5C STAT6 CPLX2 GAD1 NEFL ATP8A2 CDC42EP1 NYAP2 P3H2 TDRD6 CLSTN2 TESMIN BTBD7 COXFA4L2 GABBR2 TREH ACOT12 WIPF3 GRIN3A CTRC CRACD ARL6IP1 CCDC68 FZD1 ARMH4 ASIC4 SLC17A8 ZIC3 GNRH1 PLTP SOAT1 CD6 KLHL34 SLAIN1 COL9A1 SIAH2 GLYAT METTL24 ELF4 ANO3 TBC1D1 PLA2G1B RCOR2 COL19A1 PLCD4 TSSK3 TMOD4 RASL12 VSTM2B INSYN2A CCDC92 DENND2D MFSD6 SORT1 FAAH STC2 CAMKK1 ADAMTS1 QRFPR ENTREP1 ANKS1B MGAT5 FAM241A TRIM72 DLEU7 CLXN EREG SYT12 TSKS FGF18 HSD17B13 NOG CA3 DEPTOR FAT4 ARL4A ARAP2 MOXD1 ANGPTL3 URGCP-MRPS24 CMYA5 SYNPO2L MYO7A NRP2 GDNF B3GALT5 CFAP251 CLPS NTF4 DND1 MAP6D1 ADAM23 DACT1 BEST1 SHISA2 RPE65 OGN CMBL HAND2 HIPK1 ANKS1A SFXN3 GPR156 DPYSL4 TMEM164 SFRP2 SORCS1 TRIM16 GK5 BLNK PRICKLE1 FKBP1B USP43 BNIP5 GXYLT2 KCNE5 CDKL2 SDR16C5 KRT23 PRKCA KCNIP2 PRICKLE2 ARHGAP26 HOXC9 NYAP1 SLC22A3 CRISPLD1 PLPP6 PTGER2 MVK PLA1A SUSD1 RHOV ADAM11 PAK5 HCAR1 SLC17A6 PIGR CITED4 AQP3 VAT1L ARHGEF6 CRACR2A XCR1 ACSS1 PROKR1 TIMP3 PAX8 HTR4 TUBA4A CCDC3 FMOD CGN CPNE4 GPR183 ACSL4 DRD2 MINAR1 KCNJ3 HOXD1 ZFP92 MB21D2 ASTN1 KNDC1 CYP26B1 RSPH14 SPRY3 NAV1 STARD13 TDRD5 DCBLD1 LAMB1 SGCD PGAM2 SLC29A3 DIRAS2 LCP1 ALX3 LMOD1 TC2N DCP1A CFAP54 HMGCLL1 DRC11L CCDC24 SOX11 GUCY1A1 TIMP4 FUT4 RGS8 SLC45A3 POU2AF3 TAFA3 NCF2 LDB3 TESC SIAH3 DYNC2LI1 DPP6 ST8SIA6 EYA2 SLC23A2 CDS1 VCL POU2AF2 CHRNA4 FHL2 MOCOS CAMK2A COL14A1 KCNG3 GRM4 LMO7 EXOC6 ABHD1 ATOX1 RRBP1 TMEM132E PKD2L2 MYBPC3 SLC41A3 MYOF TTC39B ZNF385A LRRTM1 TIMM9 PLEKHO1 SGMS2 CLEC4E VIPR1 CAPN12 MRO NETO2 NRG1 CYRIA DNAH1 CHST2 SLC18B1 CATSPERB SLC11A1 GABRG3 ATP1B2 SLC25A53 TSPAN8 EFNB2 CYP11A1 KCNA5 ATP6V1B1 GRIP2 BGN NSDHL NUTM1 SNX31 PARP8 ESRP1 GRIK2 LDHD MPZ FLRT1 CLEC12B TRIM29 ZFAND6 PLXNB3 SNCG ACSBG1 FIGN C14orf39 KIT NPY RASSF5 DTX4 AQP2 C18orf63 PGR TMEM275 QRICH2 FAM131C TIPARP KRT17 MC2R RIIAD1 AMER2 SEMA3A ASZ1 TACR1 ADAMTS9 CIROP SORBS2 MROH2B PLEKHG4 PLPPR5 ADGRF1 SYT11 CCDC13 NRAP IL18R1 GASK1B PXDN FAM124A LRRC51 ROBO1 GNAI1 IL1RAP CYBB ADRA1B CNDP1 FLT4 MAPK1 STAB1 RASD1 SCAMP5 GALNT1 AVIL ASPRV1 CSF1 ALAS1 NHSL1 RBFOX1 SOX15 ATP6V1C2 PDGFD ADAMTS5 ROBO2 SLC7A7 GCNT4 GLS2 PAPSS1 ZNF385D RNF17 ADGRV1 CD274 HSPG2 IL12A C16orf78 PRMT2IP ASB2 SLC38A8 SCMH1 ANHX AVPR1A CPA1 NPY5R CDK8 HDC RBM47 CUBN CFAP44 EDNRA ITIH5 PPM1J PTPN21 H1-3 FGL2 SVEP1 CACNA2D3 PLAC8 PACRG MAP1A DCAF13 KCNH3 HTR1B NTN1 CCR9 KCNV1 TRERF1 RGS14 MMD2 BTD NSUN7 NAA11 KCNE2 COL9A2 CEL IL31RA ZNF157 UNC13B PGM5 P2RY14 GAB1 SCN1A WNK4 DKK1 ERC2 KCNK2 PLA2G12B IRX5 SLITRK2 EPB41L4B NGFR CYP19A1 HELZ LOXL4 EBF1 HS6ST2 LRFN5 SLC7A11 MYO1E WT1 NKD1 SKAP1 CDSN DDX25 PLXNA1 GPR26 PRUNE2 TRPC5 ICA1 BANK1 ZNF296 HHIP SHISAL2B ZDHHC8 DLX3 MATN1 P4HA3 AIFM3 FRAS1 CD8A NKX3-1 HOXA1 FAIM IL7R DKK2 STRA8 LRRC2 ZFP37 EPHA6 RGS5 EFNA4 HR RNF152 PIK3CG SLC35G1 TAF7L PIWIL1 PAK3 NXT2 LGALS3 B3GALT2 SLC3A2 FAXC CCDC126 SLC38A4 ELF3 SLC35F3 ZYG11A MFAP5 LZTS3 H6PD DES MTSS1 F2RL1 FEZ1 ASTN2 LGALS2 TNFSF11 OAS1 PRSS33 SHC4 MARCHF4 ACE2 ADAD1 SGK1 PFKFB3 MMP9 SKAP2 COL16A1 MAMDC2 MAPRE3 EPHA3 TEX15 VWA5B2 TGFB3 SUGCT ECRG4 OR4E1 CFAP161 ACTA2 EPB41L2 RPAP2 SV2B ATP2B3 NMNAT2 ST3GAL5 LMO3 XPR1 SLC19A3 PNPLA1 WSCD1 PLCXD3 SLC1A2 PRR5L IGFBP5 DENND5B MYH4 RET B4GALNT2 PHYHIPL ARID5B APOA2 BRINP3 SPHK1 UCHL1 NSG2 RADX FOXA3 CLCN3 KCNQ1 NLGN1 CYTH4 KCNS3 TNN REEP1 LTB4R CPEB2 HSPB7 LYPD1 ATOH8 WDR31 ABTB3 C9 EMILIN1 OMD SMOC1 CREB5 RARRES1 TRPC7 TENM4 ADGRD1 DNAI3 DNAJC5G DGKK ABCA3 HSPA2 GRIN2A PCYT1B TERB1 ME3 GPR83 EDARADD NTRK1 GPR55 GRB14 NALF2 MICAL2 ITLN2 SH2D4A LARGE2 KLK7 SRGAP1 BOLL LRRN1 DGKB PLPPR1 FILIP1L NAV3 HS3ST3B1 STK17A PHETA2 FNDC3B STAT4 CCDC185 NUPR1 RGS9BP HSPB8 FAM135B TMPRSS4 SAXO4 GALNT6 TRHDE IL7 PPFIA4 ADAM33 KATNAL2 PLEKHD1 SEMA3B PRDM6 SLC35F2 RHOH OTC TNK1 SLITRK3 PRKACB FHIP1A ENDOD1 PDILT COL5A3 TCEAL7 COL23A1 NLGN3 NEURL1B SIGLEC1 RIBC2 LUZP2 KCNC2 PLAT INAVA SLC43A1 MYOZ2 MORC1 COL6A6 USP18 PRSS8 TMEM119 SYN3 ATF3 SLC7A14 STAR FKBP1A S1PR3 APCDD1 MYT1L ARL5B IQSEC3 SERF1A SEMA6D PLEKHG4B CD82 TMEM266 CNTN1 KCNQ4 CHPF MKX ITPRID1 ABCC4 PEG3 HSD17B1 CTSC ASB4 TESPA1 COL17A1 TMEM26 CDH11 RCSD1 FOXS1 ADCYAP1R1 TRPC6 TAFA1 OTUD7A NAALADL2 RHBDL3 DGKI SHISA9 SOX1 C12orf56 IL1B MYPOP RGS17 SLC38A5 TACC1 TSHZ2 TLL2 DPEP1 TNC ARHGAP36 SLC25A47 TRIM9 VDR ME1 LGALS12 MYCBPAP F12 KCNA2 SLC27A2 SLC6A17 PSD3 HAPLN1 DPF3 SYCP2 TOX2 TSPYL4 NPNT ABAT DPPA5 MGAT4C ASPHD2 CASQ2 MRC1 CCKAR PMFBP1 MCUB TAGLN3 LYZ ARNT2 TLE3 ITPR3 PLXDC2 TMEM92 FAM219A CFAP57 CDH17 DAB1 HDAC9 KCNK3 GNAL WDR49 COL2A1 ARMC12 CKMT2 RAI2 FAM167A MFRP GRIP1 SLC28A2 APLN SLC16A1 ADAMTS6 GAB3 CCN4 TMC3 BRINP1 PHLDA3 TFPI ACKR5 ERP27 TACR3 LRP1B EFNA5 ATXN1 PLCE1 STOX2 DACH2 NWD2 GJB3 KY FADS6 DUSP4 RBM44 PCDH8 MTUS1 WNT2 TTC39C PPY FREM1 TMC7 LRRC15 SLC28A3 DAG1 CPN1 AK8 FAXDC2 VWA2 AXL FMO5 TPBGL C11orf52 RUNDC3A SIX1 MCOLN3 MANSC1 COL1A1 ZNF575 SERTM1 RIMS4 PRDM11 FAM187B ZNF215 ITLN1 TCF15 TNFRSF12A SYBU TDRD1 PACSIN1 SYTL2 SAPCD1 VCAM1 RALGPS1 PGBD5 RUNX1 LCP2 RNASE1 NIPA1 GPRC5B GFRA2 IRX6 ATF7IP2 G6PD ATP2B2 NODAL CIB3 TFAP2C KLHL4 ANGPTL4 CIB4 BARX2 KCNF1 CACFD1 ZEB2 SDK2 MBOAT1 SCG3 PRCD EFHD1 IHO1 RBP2 GLP2R ADAMDEC1 ID3 GRIK1 BMP5 ADCY8 NCAM1 GPC6 KCTD8 COPZ2 COL25A1 PPP1R36 IFNAR1 SCARA5 RAPSN TPK1 C3orf52 UGT8 FITM2 PIWIL2 TULP1 MLC1 IL17RE SCN7A SMIM41 FER1L5 ENTPD3 SLC13A5 LDHAL6B TMEM18 CACNA1D APOLD1 BOD1L1 NFASC UNC119 TBX18 VEGFC PDE1A SLC34A2 CD68 CHRM2 NIN INSIG1 OS9 FOXB2 ALS2CL TAP1 CAPN3 TENT5D GDF1 C2CD2L LHX2 CLPTM1 TOB1 LGI2 CHRNA3 TMCC3 WNT3 ASIC2 GLI1 SPINK1 RFX4 MMP2 PTGER3 CALCOCO2 ADM ACSS2 DRD1 PDCD4 ADRA1A DOK6 MALL ARHGAP5 COL4A1 SYNPO ENTPD8 FOSL1 MST1R GPAT2 SUSD5 FRMPD2 GAS7 ZSCAN1 MINAR2 SOST DAPP1 DSC3 TEX11 THEM5 FLVCR2 SGIP1 POPDC3 VSTM4 ECM2 UPP1 MMP11 HLF RAG2 TMEM171 USP2 FSD1 SH3D19 CNTNAP5 GPR75 DENND11 TTC9 PHLDA1 PAQR7 PRLR GRHL1 CERS6 IRAG1 ASGR2 AADAC GALNT5 BEND6 PPARG HCN4 SLFNL1 PHEX TMEM132B ADGRG7 BPIFA1 HOXA11 SPHKAP SLC25A48 KHDRBS2 GRIN2D RAG1 CPXM2 SCN5A ST18 PPARGC1A RNF212B ASIC1 MAOB DNAH2 IP6K3 B4GALT6 CARD11 PCED1B MCOLN2 CATSPERE SHOC1 TBX2 MTM1 ZPBP2 ZBTB16 GRM1 KCNA1 HECTD4 SOBP ZFHX2 GPR37 PKHD1L1 NIBAN1 CDH23 UNC5CL PARM1 LRRC58 NME5 IRF5 GPC5 RBP5 FCRL2 SYNPO2 PTCH2 DGKH TMEFF2 GJA9 HOXB1 CORIN RASL11A TMA16 DNAAF4 NEB NEDD9 CYP24A1 PRSS35 PTH1R HSPB6 RBM46 SLC5A1 ISL2 SBSPON SLC9C2 NPR1 SLC41A1 LRAT CDH1 INMT NPFFR1 NRXN3 NTN4 SLITRK6 CCDC181 C1orf146 DMRTB1 EYA1 TENM2 CAPG MAB21L1 INHBA SDC1 FABP5 FJX1 ZDHHC23 PRX DNAJC12 RNF144A CYP4X1 TMEM151B HTR1A GCNT1 CHRNE TKTL2 DOC2A CPN2 SPOCK2 SYT9 TECTA ABCA1 AHCYL2 TMEM154 DNER CHMP4C INA KIF21A GBP1 BCAT1 HIPK3 KCNK12 ADAMTS2 ISLR SDS NEU2 STAC3 CDH19 ESPNL DCLK1 LAMA2 CBLB SCUBE3 SMARCA1 MYF5 HSBP1L1 TUFT1 BIN2 TMEM245 HRH2 PLAUR METRNL FMN2 KCTD12 IFT57 WDR72 NOBOX UBASH3B LYVE1 NPPA SQLE LRRC39 SYNDIG1 RLN3 WHRN CD19 PTCH1 DPYD RNF32 PPP2R2B FAM78B AOC1 RASAL1 SBSN SLC41A2 ANXA11 MICAL1 CSMD3 LTBP2 PCK1 HTR2A SDSL ZFAT ZNF385B PDE6C LRRC4C CCSAP CCDC138 PODXL2 PTPRQ ZAN CYP7A1 PDE8A PCGF5 RASGRF2 TMC1 TAGAP RAB6B GPR85 ACKR4 SLC22A1 GLDN BMF FN1 DCX MAPK4 PHF11 GATM EOGT BMP4 PLA2R1 FGD4 CRYBG1 SMPDL3B FUT9 OPTC ID1 IRF1 CALHM6 TCIM GADD45G HS3ST5 SYNE3 HSD17B3 FAM163A ADAMTS4 ADORA1 LHFPL4 ESR1 MINDY1 RTL9 ACTL7B PDLIM3 VEGFD FGF9 AKR1B1 COL3A1 MAFB SHCBP1 PMAIP1 CACNA1C SEMA4B LPAR3 KLF6 RERG RPS6KL1 CIITA WNT2B COL1A2 SERPINF2 ACSM5 TGFBR3 PCSK6 PTGER4 AGTR1 DCN SPOCK3 EXPH5 DMRT3 HSD11B2 LHX8 SH3BGRL2 ALOX12B RNF24 COBL RAB27B JCAD ADTRP ADGRD2 TAT RASGEF1B PELI3 TRIM77 LRATD1 RNASE11 FDPS DNAAF11 FERMT1 MAP3K21 ENPP2 SYN1 NANOS3 FRZB ELL2 GHR LRIG1 ATP2A3 DMRTA1 UNC5D EMILIN2 ARSK NRIP2 HVCN1 PROK2 GAREM2 MAP2 DRC1 ABHD12 PLK2 THEMIS MEI4 C19orf38 SEMA3D LRRC75A GRK3 GUCY1B1 MLPH NCOA2 AMPH ARHGEF3 ST6GAL1 FHOD3 CALN1 PAX2 GNAT3 SLC35C1 PABPC5 SNTB1 CFAP157 ACVRL1 TNFRSF25 EPHA8 HORMAD1 OTOG KCNJ14 TBX21 SSC4D BTC TRAPPC10 ABCB9 CIMIP7 ITGA1 PAK6 ALK USP51 SMIM32 EPHA7 LANCL3 DDC ADAMTS8 PCSK1N RAD51B OVGP1 GALK2 KRT35 EMB MAP3K1 MAST4 MAFF RFTN1 MFSD2A ADSS1 SUN3 CAMKV LPCAT2 KIAA1671 SVOP MGST1 SOX14 HEPHL1 FBXO32 LRRC55 ALKAL2 EPN3 LIPM GEM ATRNL1 SLC24A4 GDA COL24A1 LEMD1 NDP ATP4B KLHDC8B SCN2A OAF GDPD5 CCDC136 ENTPD1 RPP25 PLA2G4A SYK SLC22A16 CCND1 NHS MCF2L2 TMEM132D SLC7A3 EFNB3 LDLRAD4 SERPINC1 CHRM3 SLC18A1 FAM167B ITGBL1 MYOCOS CDHR1 VCAN OTOA CIROZ ZNF641 CHADL PXMP4 NPY1R KCP CPED1 AXIN2 CDHR3 SLITRK5 IL1R1 NRP1 GFRA1 MAGEB3 UCP3 HENMT1 UNC5B RHBDF2 FRMD5 SLC25A31 ACTN2 HNF4G USH1C PXYLP1 CRELD1 RTN4RL1 SRL COL4A2 PCDH15 CHST4 KCNN2 CARMIL3 CRB1 QPRT ZP4 FAM81A XKRX RSPO1 LIN28B SUSD4 TRIM63 DHH ANPEP CRYAB SOSTDC1 TSPAN15 DTHD1 MAMLD1 SLC68A1 GTSF1 NFE2L3 GAD2 ADAM19 MYBPHL GPX6 TEX36 PITPNM3 DUSP14 SH3GL2 CRTAC1 TNFRSF19 SLC35F1 CCDC63 ENPP3 KLF7 BTG3 LHX5 NOX4 MYOZ3 ZBED2 HPRT1 CTNNA2 KCNJ6 KCNK1 CRYL1 IRAG2 EDNRB BNC1 AHSG ERFE APOA1 MYO7B BPHL SPO11 PROM1 ALDH8A1 NDST4 DLGAP3 PCDH1 KHK ADAMTS3 ERBB3 CALHM2 LRRIQ1 WNT16 HS3ST1 PON3 ESRP2 FBLN2 SLC31A2 NPC1 C11orf97 KCNC4 SLC25A29 SERPINE1 MAGIX CRHR2 ZDHHC2 SLC2A1 FHDC1 PCP4 SLC1A6 KCND3 TMEM35B JAG1 PTPRC ITGA6 MGAM ART1 PAQR5 FCGRT ZDHHC14 FBXO27 TMEM263 ADGRG1 SHANK2 ASXL2 PAG1 AADAT XDH SCEL NOSTRIN TRIML2 ABCA4 ASPG PRR35 SLC9B1 SATB2 FAM161B CACNA2D1 KIF19 SYT1 GMPR MISFA INSYN2B PNLIP MMRN2 NOS2 LEPR FAT2 LAMB2 SLC25A24 SLC38A11 CAV2 ATP1A2 C7orf57 FAT1 HPD POU2F3 GCNT3 CRABP1 HEXB SPOCK1 CLGN SLMAP RALYL IRX2 TRIM6 KDF1 SPTBN4 PKDCC C19orf84 SCUBE2 NUDT11 ADCY9 GALNT3 GRAMD2A ANXA13 GPRC5D SLC6A6 OPCML MSANTD1 XIRP1 ADAMTSL4 ADH4 MAPK15 SMPD1 KIAA1217 SERPINA9 CNPPD1 DDX4 TFCP2L1 TRIM55 GCKR ADAMTS12 MAGI3 F3 B4GALNT1 CCDC39 SALL4 SPINK5 IGSF3 RMC1 BMPER PLAAT2 ABTB2 PITPNC1 PAMR1 KCNAB1 NR1D1 AOX1 TRIB2 COL12A1 NECAB1 BIRC7 INSRR LRRN4 CLTB ADD2 LRRC9 IL1RAPL1 CCN1 TDRD9 CDX1 ADGRL3 SLC2A13 SPRY1 APOA4 KLKB1 LY6G5C STIM1 LAMC1 SOWAHD TTLL8 JUN LMO1 CRY2 HSF5 BMP6 LRRC4B ONECUT1 SGCA CPA2 TRAIP EHF HEYL PSMA8 THBS4 PTPRZ1 SULT1C2 STYXL2 PGRMC1 STRIP2 HPGD BTNL9 IQCH NBEA HAS2 TRPM6 IGFBP4 PDE3A C5orf58 MFSD6L FRMD3 SC5D POU5F1 HDAC1 ITGA11 CNNM1 PLCB2 EN2 PCSK5 GASK1A IBSP PXDNL OLFM3 BEX5 GABRA4 SLC45A4 ENDOU INSC KCNJ5 DDX6 LRRC8C ABHD12B TNFAIP6 PHACTR1 CHI3L1 CDH9 TOX3 NPFF CSRP3 AQP9 PIR GRIA2 ADGRA2 EFHC2 NEURL1 COX4I2 GBX2 RBKS PPP1R3A RGS7 KIF5A VWF SNAP25 LEF1 GABRG1 MAJIN FAM131B LSAMP ST8SIA1 ALPK3 ITGAD MSMO1 ELAVL4 RAB3B ADAM12 PDGFC CBLN4 AMH TMTC1 ARHGEF37 CRISP3 SLC47A1 NOL4 PDZRN4 LRP8 SHBG UPK3A CGA COL11A2 PRRT4 BCHE MGARP FSHR CSDC2 SVIL WNT4 PPEF2 BID SLC51B SCD5 STEAP4 SELENBP1 PDGFRB ARSA GREB1L ASB9 SLIT3 AK5 ACSS3 SHOX2 CCDC159 PLP1 OSR2 BHLHE22 GRM3 PPP2R3A CDH8 GPAM SERPIND1 VRTN ARHGAP33 ENPP6 SCN9A HIVEP3 SEMA5B KLHL3 CP CAPN9 VXN SLC16A3 CDH13 SALL3 LRRC14B ONECUT2 KCNH6 MYO3B GGT5 MEST SLC17A2 TST PIK3R5 MAP3K5 FABP7 CHN1 TCF7 LY86 ROR1 L3MBTL4 CCDC166 DEFB123 MAGI2 NRCAM PRMT8 FREM3 EPHA4 ERMN NDUFAF2 NTS STEAP2 KL FBN1 PHYHIP DMRT1 COLQ BRDT CYP17A1 CFAP263 MTCL1 KRT76 EZR PKP1 PTPRU FGF5 EDN3 CIMAP3 DERL3 FASLG CHST13 KCNA4 RASSF9 PRKCD SH3PXD2A ELMOD1 A1BG AGFG2 CPVL ENPEP RRAD TRIM7 PPP1R3C LGR5 FAM227A CDC42EP3 FADS2 PCSK2 GALNT2 OIT3 CLRN3 NFIA PRSS12 CHDH RSAD2 NAP1L5 SLC7A9 PDK4 DOCK3 RHBDL2 CCNB1IP1 ANKRD1 STAB2 AXDND1 TRIM71 DNAAF8 ENHO BMP2 SLC18A2 DNAH12 RIMS3 NCCRP1 CSMD2 KCNH2 LSS TSPAN12 LRP2BP LPAR5 GDI1 MACROH2A2 RNASEL MFAP4 DNAH8 PPAT GOT1 KCNT2 SLC7A8 DYDC2 NTRK2 GRIN2B ACTC1 GABRA5 CXADR CHRDL2 BACH2 HSD17B11 MBNL3 PLEKHA7 CER1 OTX1 BARX1 ENC1 RUFY4 PRKG2 NEXN CD44 TCF21 CCDC17 ARMH1 CNKSR1 CASR XKR4 SNAI1 PCDH17 LRRC73 CILP OPRK1 THBS2 CHST3 PADI6 IL26 TRIM47 FKBP5 NTNG2 CATIP TNMD NR6A1 ARVCF EHD3 MYBPH SRPX2 VGLL3 FLNB SYT16 SLC43A3 HMOX1 CDH7 BCORL1 IGIP ALDH5A1 LINGO2 INHA POU3F3 PTGS1 ELL3 PLA2G4D DHCR24 GRXCR1 FGF19 COL15A1 FAT3 SCN3A AEBP1 NOTCH2 ALPK2 MYH8 ABI3BP COL8A1 MSX1 HDAC11 SAMD4A CPEB4 EFHB SYTL3 SOAT2 STOX1 KRT8 IGSF11 ARHGAP28 TPPP CAPS2 CNIH3 FNIP2 P2RX7 STMN4 KIAA1755 COL28A1 SOS1 RUBCNL GNA14 B4GALNT3 PDPN PCDH19 FOLH1 IGLON5 COL5A2 OLFML2A CYP2S1 TBXT OTX2 RHCG ABHD6 TANC2 CFAP92 PIGS EPAS1 CNTN5 HORMAD2 STK17B CCNA1 CPA4 BLACAT1 NMUR2 NPTX2 CCN3 PNLIPRP2 PCP2 PEAK1 EFCC1 SP6 EDA2R MAP7D2 HOXD3 PRELP SEL1L FAIM2 TRIM5 GABBR1 ACSL6 TPST1 TRIM62 COBLL1 ACVR1C MOGAT2 LGI3 AGAP2 SLC37A1 FAM24A GPX5 STMN2 GUCY1A2 IL27RA DLX4 PIP5K1B TDRD15 NFATC2 MFAP3L ADRA2B COL21A1 DCLK3 THRB GADL1 OLR1 KCNIP3 SYNE1 MLLT3 PEAR1 PRR15 PTHLH EPB41L4A PHF24 IFIT2 VWCE TOX ZFP42 CYTIP SPMIP7 ITGA3 CLDN6 L1CAM ST6GALNAC5 RCAN2 KRT2 SOX9 LOXL2 GRHL2 SLC6A2 LINGO1 CREB3L1 EMX1 ADGB ENKUR RAPGEF5 ATP12A NECTIN1 STK26 ZFHX3 CIDEB THSD7A SLC26A7 SLITRK4 ENTREP2 EGR4 EPO ACE TMX4 CLU LNP1 HOXA2 SOX6 SPARC SPRY2 PCOLCE NALCN ETV4 CMTM5 AQP6 MYF6 RXRG CBX7 CTTNBP2 GLDC PLAAT5 SCRG1 PITX2 RUNX2 HCN1 TNFAIP3 SMAD9 ARHGEF28 MST1 TNFSF4 TMEM144 RYR2 FYB2 ITPRID2 TLR2 DTNA KCNG4 RNF128 NIPAL1 IRF4 LGI4 FRK AFF3 MEOX2 DOCK11 ELOVL2 CASP1 TMEM163 PRRX1 DRC10 SLC32A1 PLD1 MRAP LDLR ISX CYFIP2 POPDC1 TSPAN11 ALOX15B DDAH1 CCKBR TSPEAR WNT6 CAMTA2 EFHC1 WFIKKN2 GDF7 TGFA CAT GPRIN2 PLA2G3 ECHDC3 PGCKA1 NDST3 FAR2 C5 SYTL1 CCDC15 FAM222A HCRTR1 BSND TINAGL1 MYPN LARGE1 KCNJ9 ARL4D CLIP4 ALDH1L1 UNC45B FFAR4 SLC6A15 SLC6A11 MYH7 PKDREJ PDE7B GADD45A PLAC1 OR6Y1 CA1 KLHDC8A HTR7 ISM1 STXBP5L SPTBN5 CAV1 CCDC73 PLA2G2C GDF6 EMX2 BIRC3 PNCK LDB2 CFAP221 PALLD ESYT3 NOTCH3 PNLIPRP1 SMAD7 PPM1E IQCM RASSF1 DHRS2 ABCC3 ICAM1 CALY AMPD3 FOXL2 ZSWIM5 SOX3 POPDC2 GALNT15 DEFB124 PTGFR SEMA3C SERPINE3
